Source: Rummagene, which extracts columns of genes from supplementary tables. Genes are given as human symbols even where the study used another organism, and not in the table's order.

Genes (432): A2ML1 AADACL2 ABI3BP ABLIM1 ABTB3 ACOX3 ACP3 ADAM23 ADH7 AFAP1L2 AHNAK2 AKR1B10 ALDH3B2 ALDH4A1 ALOX12 ALOX12B ALOX15B ALS2CL AMACR ANKRD22 ANKRD35 ANKRD37 AQP3 AREG ARHGAP32 ARSF ARSI ATG16L2 ATG9B ATP10B ATP13A4 B3GNT8 BARX2 BBOX1 BCL11A BCL11B BCL2L10 BDKRB1 BDKRB2 BNIPL BPIFC C19orf33 C1orf116 C1orf56 C6orf132 C7orf57 CA12 CAB39L CACNA2D3 CALML3 CALML5 CAPNS2 CARD14 CARD18 CARD6 CBR3 CCNYL1 CD177 CD1A CD207 CD24 CDA CDH13 CEACAM1 CEACAM5 CEACAM6 CEACAM7 CERS3 CERS4 CES2 CFAP20DC CHL1 CITED2 CLCA2 CLCA4 CLDN8 CLIC3 CLTB CNFN COMTD1 COXFA4L3 CPA6 CPEB2 CPEB4 CRABP2 CRCT1 CRNN CROT CRYAB CRYBG2 CST6 CWH43 CXCL14 CXCL17 CXCR2 CYP2C18 CYP2C9 CYP2J2 CYP3A5 CYP4B1 CYP4F12 CYP4F22 CYSRT1 DAAM1 DAPL1 DEFB1 DEGS1 DGAT2 DHRS1 DHRS9 DMKN DNAJB1 DNASE1L3 DNM3 DSC2 DSG1 DSG3 DUOX2 DUOXA1 DUOXA2 DUSP14 ECM1 EDAR EHD3 EHF EIF5A ELL3 ELOVL4 ELOVL6 EMP1 ENDOD1 ENDOU EPB41L3 EPHA1 EPHA2 EPHX3 EREG ETHE1 EVPL EVPLL EXPH5 EZR F12 FAHD1 FAM110C FAM3B FAM43A FBXO32 FCER1A FGFBP1 FLG FLRT3 FMO2 FOXN1 FUT3 FZD10 GABRP GALNT5 GAS7 GATA3 GBP6 GDPD3 GGT6 GJB2 GJB6 GLTP GNA15 GPR157 GPR15LG GPX3 GRHL1 GRHL3 GSTA4 GYS2 HCAR3 HILPDA HMOX1 HOPX HOXA13 HPGD HR HS3ST6 HSPB8 IFFO2 IGFL1 IL18 IL1R2 IL1RN IL20RA IL20RB IL22RA1 IL36RN INKA1 ISL1 IVL KAT2B KCNJ15 KCNK6 KLB KLF4 KLF8 KLK10 KLK11 KLK12 KLK13 KLK6 KLK7 KLK8 KRT1 KRT10 KRT13 KRT14 KRT15 KRT16 KRT2 KRT24 KRT31 KRT4 KRT6B KRT78 KRT80 KRTDAP L3MBTL4 LAD1 LANCL3 LCE3D LDAF1 LGALSL LMO7 LOC100507221 LPAR5 LRRC8E LTB4R LY6D LYPD3 MAB21L3 MAB21L4 MACC1 MAFB MAL MALL MAOA MAPKAPK3 MBOAT2 ME1 METRNL MGLL MMP28 MPZL2 MPZL3 MRAP2 MREG MUC15 MXD1 MYCL MYEOV MYH14 MYO1E MYZAP NDRG4 NEBL NGEF NHLH2 NIPAL4 NMU NOD2 NSG1 OCA2 OVOL1 P2RY1 P2RY2 PADI1 PAIP2B PAK6 PAQR5 PAQR7 PAX9 PCP4L1 PDLIM2 PDZK1IP1 PGAP4 PHLDA1 PI15 PI3 PIM1 PITX1 PKIA PKP1 PLA2G3 PLA2G4F PLBD1 PLD1 PLEKHA7 PLIN3 PLLP PNLIPRP3 PNPLA4 POF1B POU2F3 PPARD PPL PPP1R14C PPP1R3C PRSS2 PRSS27 PRSS3 PTK6 PTPRZ1 RAB11FIP1 RAB27B RAB38 RAB7B RAET1E RAPGEFL1 RASAL1 RASSF10 RBP7 RDH12 RDH16 RGS20 RHBDL2 RHCG RHOD RNF128 RPTN S100A12 S100A14 S100A7 S100A9 SACK1A SACK1C SACK1F SACK1G SAMD9 SBSN SCEL SDR16C5 SDR9C7 SERPINB1 SERPINB11 SERPINB13 SERPINB2 SERPINB4 SFTA2 SGPP2 SH3BGRL2 SH3RF2 SH3TC1 SHROOM2 SLC12A6 SLC15A1 SLC16A6 SLC16A9 SLC24A3 SLC27A4 SLC27A6 SLC37A2 SLC39A2 SLC9A9 SLCO2A1 SLCO4A1 SLURP1 SMAGP SMIM5 SMO SOSTDC1 SOWAHC SOX7 SPAG17 SPINK5 SPINK6 SPINK7 SPNS2 SPRR1A SPRR1B SPRR2B SPRR3 SPTSSB STARD5 STON2 STX19 STXBP5 SULT1B1 SULT1E1 SULT2B1 SUSD4 TENM2 TENT5B TF TGM1 TGM3 TGM5 THBD TINCR TM7SF2 TMEM154 TMEM40 TMEM45A TMEM45B TMEM79 TMOD3 TMPRSS11B TMPRSS11D TMPRSS11E TP53AIP1 TP53I3 TP63 TPD52L1 TPRG1 TRIM16 TRPS1 TSPAN5 TST TTC9 TUBB2A ULBP2 UPK1A UPP1 VAV3 VSIG10L VSNL1 WFDC5 WNT4 XG XKRX YOD1 ZBED2 ZBTB7C ZNF185 ZNF57 ZNF750 ZNF823
Column: 41598_2024_81063_MOESM11_ESM.xlsx-Sheet1-Yellow

Genes (1428): ABCA13 ABCC5 ABCF3 ABCG1 ABHD10 ABHD13 ABHD3 ABRACL ACAD8 ACADSB ACAT2 ACLY ACOT13 ACOT7 ACOT9 ACSL1 ACTL6A ACTN1 ACVR1 ACVR1C ACYP1 ADA ADAM10 ADAM28 ADD3 ADM ADORA2B ADPGK AFG2A AGA AGL AGO2 AGPAT5 AGPS AHR AIDA AIFM1 AIFM2 AIM2 AKR1B1 AKT3 ALG1 ALG10 ALG6 ALG9 ALKBH8 AMFR AMIGO2 ANAPC10 ANGPT2 ANKRD12 ANKRD13C ANKRD28 ANKRD36 ANKRD36C ANKRD49 ANLN ANP32E ANXA2R ANXA3 AP1AR APOBEC3B APOL1 APPL1 AQR ARFGAP3 ARFGEF1 ARHGAP11A ARHGAP12 ARHGAP21 ARL13B ARL6 ARMC1 ARMC8 ARMCX3 ARPC1B ARPP19 ARRDC4 ASAP1 ASCC3 ASF1A ASF1B ASPM ASTE1 ATAD1 ATAD2 ATAD5 ATF1 ATG5 ATOSA ATP13A3 ATP2B1 ATP2C1 ATP6V1C1 ATPAF1 ATR AURKA AURKB B3GALNT1 B4GALT4 BACE2 BAG2 BAMBI BARD1 BBX BCAR3 BCKDHB BCL2L12 BCLAF3 BET1 BHLHE41 BICD1 BID BIN2 BIRC3 BIRC5 BLACAT1 BLM BLOC1S6 BMAL2 BMP2 BOD1L1 BORA BRAP BRCA1 BRCA2 BRI3BP BRIP1 BRIX1 BRMS1L BSG BTN3A2 BUB1B BUB3 BUD13 C10orf88 C11orf71 C12orf43 C12orf75 C15orf40 C18orf54 C1D C1QBP C1orf216 C21orf91 C22orf39 C2orf76 C3orf52 C3orf70 C4orf46 C5 C5orf34 C6orf62 C8orf76 C9orf40 C9orf72 CA2 CA9 CABLES2 CADPS2 CALU CAMK2D CAMK2N1 CAMTA1 CARD8 CASP6 CBFB CBX3 CCDC127 CCDC138 CCDC15 CCDC28A CCDC50 CCDC71L CCDC77 CCDC88A CCDC93 CCL20 CCNA2 CCNB1 CCNE1 CCNE2 CCNL1 CCPG1 CD109 CD274 CD58 CD83 CDC14B CDC20 CDC23 CDC25A CDC25B CDC25C CDC37L1 CDC40 CDC42SE2 CDC45 CDC6 CDC7 CDC73 CDCA2 CDCA3 CDCA5 CDCA7 CDCA7L CDCA8 CDH3 CDK1 CDK2 CDK7 CDKN2A CDKN2AIP CDKN2C CDKN3 CDT1 CDYL CEBPG CELSR3 CEMIP2 CENPA CENPE CENPF CENPH CENPI CENPK CENPN CENPQ CENPU CENPV CENPW CEP162 CEP192 CEP55 CEP57 CEP63 CEP72 CEP76 CEP78 CEP83 CEP97 CERT1 CFAP251 CFB CFH CFL2 CGRRF1 CHAC2 CHAF1A CHAF1B CHAMP1 CHEK1 CHIC2 CHMP2B CHST11 CHST15 CHST7 CHUK CIART CIBAR1 CIP2A CISD2 CKAP2L CKAP5 CKS1B CKS2 CLDN1 CLEC2B CLEC4A CLGN CLMN CLNS1A CLTRN CMAS CMSS1 CMTM8 CNN3 CNTLN CNTRL COL12A1 COLEC11 COMMD2 COP1 COPG1 COPG2 COQ10A COQ3 CORO1C COX17 CPD CPNE8 CPOX CPSF6 CREM CRNKL1 CRYZ CSGALNACT2 CTBS CTHRC1 CTPS1 CTSC CTSL CTSV CTTNBP2NL CUL1 CUL2 CUL4B CUTC CXCL1 CXCL16 CXCL8 CYP20A1 CYP24A1 CYP26B1 CYP27B1 CYSTM1 DAP DAPK1 DBF4 DCAF17 DCBLD1 DCK DCLRE1B DCP1B DCP2 DCPS DCTD DDIAS DDIT4 DDX20 DDX55 DENND1A DEPDC1 DEPDC1B DERL1 DERL2 DHFR DHRS2 DLGAP5 DNA2 DNAAF10 DNAAF2 DNAJB14 DNAJB4 DNAJB9 DNAJC9 DNM1 DNMT1 DOCK11 DONSON DPCD DPYSL2 DRAM2 DSG2 DTD2 DTL DTNBP1 DTX3L DUS4L DUSP10 DUSP12 DUSP6 DYNC1I2 DYNC1LI1 DYNLT2B DYRK2 DZIP1L DZIP3 E2F1 E2F7 E2F8 ECI2 ECT2 EED EEF1E1 EEIG2 EFCAB7 EFNA1 EGFL6 EGLN3 EHHADH EID1 EID3 EIF4E3 EIF5A2 ELAC1 ELAVL1 ELAVL2 ELP4 ELP5 EML6 ENTPD7 ENY2 EPB41L2 EPS8 ERCC3 ERCC6L ERI1 ERRFI1 ERVMER34-1 ESCO1 ESM1 ESPL1 ETS2 ETV7 EXO1 EXOC2 EXOC5 EXOC6 EXOC8 EXTL2 EZH2 F8 FAIM FAM111B FAM216A FAM217B FAM241B FAM24B FAM3C FAM50B FANCE FANCF FANCG FANCI FAR1 FARP1 FAS FASTKD2 FASTKD3 FBXL4 FBXO22 FBXO30 FBXO45 FBXO5 FEM1B FEN1 FEZ1 FGD4 FHL2 FHOD3 FIGNL1 FIRRM FKBP5 FLVCR1 FNBP1L FNDC3B FOXD1 FOXF2 FOXM1 FPGT FRAT2 FRK FRMD6 FST FTH1 FUCA2 FXR1 FYTTD1 FZD6 FZD7 G0S2 G2E3 GAA GABPB1 GAD1 GALC GALNT2 GALNT7 GAS2L3 GATA6 GBP3 GCA GCH1 GCLM GDAP2 GDE1 GEMIN2 GEMIN5 GET1 GFPT1 GGH GINS1 GINS3 GK GK3 GLCE GLIPR1 GLUD1 GMCL1 GMDS GMNN GMPR2 GMPS GNB1 GNE GNPDA2 GNPNAT1 GOLIM4 GOLT1B GOPC GORAB GPAM GPATCH2 GPD1L GPN3 GPNMB GPR137B GPR160 GPR19 GPRASP3 GPSM2 GPX8 GRAMD2B GRB10 GSAP GSDME GTF2E1 GXYLT1 GXYLT2 GYG1 GZF1 GZMA H1-2 H2AC6 H2BC12 H2BC12L H2BC21 H2BC5 H2BC9 H3C1 H3C11 H3C2 H3C3 H3C7 H3C8 HACL1 HAS2 HAT1 HAUS1 HAUS5 HAUS6 HBS1L HCN3 HDDC3 HDGFL3 HDIP1 HELLS HENMT1 HERC5 HEXB HIBADH HIBCH HJURP HLTF HMCES HMGB3 HMMR HNRNPF HNRNPR HOMER3 HOOK1 HORMAD1 HOXA10 HOXC6 HOXD10 HOXD11 HOXD13 HOXD8 HPS3 HPSE HS2ST1 HS6ST2 HSD17B11 HSD17B6 HSF2 HSPA13 HSPA2 HSPBAP1 HSPH1 HTRA1 HYLS1 ICE2 ID3 IDE IDO1 IFT70A IFT80 IFTAP IGFBP3 IKBIP IL13RA1 IL15 IL15RA IL17RD IL1RAP IL24 IL33 IL36G IMMP1L IMPACT INA ING3 INPP4A INPP5F INSIG1 INTS2 INTS7 IRF1 IRF9 IRX2 ISG20 ITGA6 ITGB1 ITGB1BP1 ITGB3BP ITM2C JADE3 JAKMIP3 JKAMP JMY KATNA1 KATNAL1 KBTBD12 KBTBD7 KBTBD8 KCNS3 KCTD12 KDELR3 KDM7A KDSR KIAA1586 KIF11 KIF14 KIF15 KIF16B KIF18A KIF18B KIF20A KIF21A KIF23 KIF2A KIF2C KIF3A KIF4A KIFAP3 KIFC1 KIN KLF7 KLHDC7B KLHL15 KLHL5 KLHL7 KNTC1 KPNA1 KPNA3 KRABD4 KRCC1 KRT18 L3HYPDH L3MBTL3 LACTB2 LAMC1 LAMC2 LAMP3 LAP3 LAPTM4B LDHC LDLRAD4 LEAP2 LEF1 LHFPL2 LHX2 LIMA1 LIN9 LIPG LMCD1 LMNB1 LMNB2 LOX LPCAT2 LPGAT1 LRIF1 LRIG1 LRP8 LRR1 LRRC58 LRRC72 LRRC8B LRRC8D LRRCC1 LSG1 LSM10 LSM5 LSM6 LSM8 LURAP1L LXN LY6K LY75 LYAR LYLDT1 LYN LYRM7 LYSET LYSMD2 LZTFL1 MACIR MAD2L1 MAD2L1BP MAGEF1 MAGOHB MALT1 MAN2A1 MANEAL MAP2K1 MAP4K3 MAP7D2 MAPDA MAPKAPK5 MAPRE1 MARCKSL1 MASTL MATCAP2 MBD4 MBTPS1 MCAM MCM10 MCM2 MCM3 MCM4 MCM6 MCM8 MCM9 MCTP1 MDN1 MED23 MED30 MELK MERTK MEST METTL18 METTL21A METTL4 METTL8 MFAP2 MFAP3 MFHAS1 MFN1 MGME1 MIB1 MICB MIIP MINPP1 MIPEP MIS18A MIX23 MKI67 MLF1 MLLT11 MMD MMP1 MMP10 MMP12 MMP3 MNAT1 MND1 MOB1B MOCOS MOCS2 MORC4 MORN2 MOSPD2 MPHOSPH9 MPP3 MRGBP MRPL13 MRPL15 MRPL19 MRPL42 MRPS10 MRPS16 MRPS28 MRPS9 MS4A7 MSANTD2 MSANTD3 MSH2 MSH6 MSL2 MSRB1 MTAP MTCP1 MTF2 MTFR1 MTFR2 MTHFD2 MTMR4 MTMR6 MTPAP MTR MTRR MTURN MYB MYBL2 MYC MYH10 MYLIP MYNN MYO1B MYO3A MYO5A MYO5C MZT1 N4BP2 NAA50 NABP1 NADK2 NAIP NANP NAP1L5 NAPEPLD NARS2 NASP NAT1 NCAPG NCAPG2 NCAPH NCBP2AS2 NCEH1 NCF2 NCOA1 NDC1 NDC80 NEDD1 NEDD4 NEDD4L NEFH NEFL NEK2 NEK6 NETO2 NEU1 NEURL1B NFE2L3 NFIL3 NFKB1 NFU1 NFXL1 NHSL1 NINJ2 NIPBL NIPSNAP2 NMD3 NMNAT3 NNT NOA1 NOM1 NPL NPNT NR1D2 NR2C2AP NR4A2 NRAS NRBF2 NRIP1 NRIP3 NSD2 NSMCE4A NT5DC1 NTAQ1 NTS NUDCD1 NUDT16 NUF2 NUP107 NUP155 NUP35 NUP42 NUP62CL NUS1 NUSAP1 OBI1 OCLN ODC1 OIP5 OLFM1 OPA1 OPN3 ORC6 OSBPL11 OSR2 OSTM1 OTUD6B OXCT1 OXR1 P4HA1 PAFAH1B3 PAIP1 PAK2 PALB2 PARP1 PARP2 PARP8 PARPBP PAWR PBK PBX3 PCBD1 PCDHB14 PCGF5 PCGF6 PCLAF PCOLCE2 PCTP PDE10A PDIA4 PDK1 PDP1 PDSS1 PDZD8 PELI2 PEX13 PEX7 PFN2 PGAP1 PGBD1 PGBD2 PGM3 PGRMC1 PHC3 PHF20L1 PHOSPHO2 PIGA PIGC PIGN PIGX PIK3CA PIK3R3 PIMREG PIR PJA2 PKIB PKP2 PLAAT4 PLAT PLAU PLAUR PLEKHF2 PLEKHG1 PLEKHG4 PLGRKT PLK4 PLOD2 PLRG1 PLSCR1 PLSCR4 PMAIP1 PNMA1 PNP PNPT1 POC5 POGLUT2 POLA1 POLE2 POLE4 POLQ POLR3K POP1 POT1 POU4F1 PPAT PPID PPIF PPIL4 PPM1D PPM1L PPP1R26 PPP3R1 PRC1 PRIM1 PRIMA1 PRKDC PRKRA PRMT6 PRNP PROCR PRPS1 PRPS2 PRRG1 PRTFDC1 PRXL2C PSAT1 PSIP1 PSMD12 PSME3 PSMG1 PSRC1 PSTPIP2 PTAR1 PTCD2 PTER PTGR3 PTHLH PTK2 PTP4A1 PTPRK PXDN PXYLP1 PYGL RAB11FIP2 RAB14 RAB29 RAB33B RAD17 RAD21 RAD51AP1 RAD54B RAD54L RAI14 RASIP1 RASSF9 RBBP4 RBM12B RBM5 RBMXL1 RBP1 RCC1 RCN2 RECQL REEP1 REEP3 RESF1 RFC3 RFC4 RFC5 RFK RFX5 RFX7 RGS1 RGS2 RHEBL1 RHOBTB3 RHPN2 RIBC2 RICTOR RIOK2 RIOK3 RIPPLY3 RIT1 RMI1 RMI2 RNASEH2A RNF114 RNF144A RNF145 RNF19B RNF212 RPA2 RPA3 RPAP3 RPGRIP1L RPL39L RPN1 RPP40 RPS6KA3 RPS6KC1 RRAGB RRAS2 RRM1 RRM2 RRN3 RRP15 RSBN1 RSF1 RSKR RSRC1 RTKN2 RTN4IP1 RUFY3 RUVBL1 RYK RYR1 S100PBP SACK1D SACS SAMD8 SASS6 SATB2 SAV1 SAXO6 SCML1 SCO1 SCOC SEC22A SEC24D SEL1L SEL1L3 SELENOI SELENOT SEPSECS SEPTIN11 SERPINE2 SERPINH1 SERPINI1 SESTD1 SETD6 SETD9 SFMBT2 SGMS2 SH3RF1 SHCBP1 SHISA2 SHOC1 SHOX2 SIK1 SIMC1 SIX4 SKA1 SKIL SLC15A2 SLC16A1 SLC16A14 SLC18B1 SLC20A1 SLC22A15 SLC25A17 SLC25A19 SLC25A32 SLC25A33 SLC25A43 SLC27A2 SLC2A1 SLC33A1 SLC35A5 SLC35F2 SLC36A4 SLC38A1 SLC38A6 SLC39A10 SLC41A2 SLC44A3 SLC45A4 SLC6A8 SLFN11 SLFN13 SLFN5 SMAD7 SMC2 SMC4 SMC6 SMCO4 SMIM13 SMIM19 SMIM20 SMIM3 SMS SMU1 SMYD2 SMYD3 SNAI2 SNAPC1 SNRNP25 SNRNP48 SNX10 SNX16 SNX30 SNX4 SNX9 SOAT1 SPA17 SPAG5 SPART SPAST SPC25 SPDL1 SPIDR SPIN4 SPIRE1 SPMIP4 SPOPL SPP1 SPRED1 SPRTN SPRY2 SPTLC2 SRBD1 SRGAP2C SRP54 SRR SRSF10 SRSF6 SSR3 SSX2IP ST3GAL6 ST6GAL1 STAG1 STAG2 STARD3NL STARD4 STEAP1 STIL STIM2 STK17B STON1 STRBP STRIP2 STS STXBP1 SUPT16H SUV39H1 SUV39H2 SYCP2 SYNC SYNCRIP SYNGR3 SYNM TACC3 TAF12 TAF1A TAF1B TAF2 TAF3 TAF5 TAF5L TBC1D15 TBC1D23 TBK1 TBL1XR1 TC2N TCAIM TCEAL3 TCEAL8 TCF19 TCFL5 TDRD7 TEDC2 TEFM TENT5A TEX30 TFAM TGFBI THAP1 THAP10 THG1L THNSL1 THOC6 THYN1 TICRR TIFA TIGD1 TIMELESS TIMM17A TIPE1 TIPIN TK1 TLCD1 TLCD4 TLR1 TLR2 TMA16 TMEM106B TMEM106C TMEM107 TMEM116 TMEM131L TMEM14A TMEM158 TMEM185A TMEM187 TMEM192 TMEM230 TMEM243 TMEM260 TMEM263 TMEM38B TMEM39A TMEM52B TMEM64 TMEM68 TMEM97 TMPO TMSB15B TMTC3 TMX1 TNC TNFAIP3 TNFAIP8 TNFRSF21 TNNT1 TNS3 TOP2A TOPBP1 TOPORS TOX2 TP53RK TPM2 TPST1 TPX2 TRAK2 TRIM23 TRIM32 TRIM37 TRIM59 TRIM68 TRIP13 TRMT10A TRMT11 TRMT13 TRMT61B TSEN15 TSHZ1 TSLP TSN TSPAN12 TSPAN6 TTC13 TTC31 TTC32 TTC33 TTC8 TTI1 TTK TTLL7 TUBGCP4 TUBGCP5 TUSC3 TWSG1 TXNDC12 TXNDC16 TYMS U2SURP UBA5 UBE2D1 UBE2Q2 UBE2S UBE2T UBFD1 UBN1 UBQLN2 UBTD2 UBXN2B UBXN7 UGT8 UHRF1 UPRT URB2 USP1 USP13 USP24 USP37 USP46 UST VANGL2 VDAC1 VEGFA VIRMA VMP1 VOPP1 VRK1 VTI1B WARS1 WASF1 WASF3 WBP11 WDFY1 WDHD1 WDR36 WDR53 WDR76 WIPI1 WRAP73 XPO4 XPO5 XPR1 XRN1 XRN2 YEATS4 YWHAH ZBED8 ZBTB10 ZBTB2 ZBTB41 ZBTB8A ZC3H7A ZDBF2 ZDHHC21 ZDHHC23 ZDHHC4 ZFAND6 ZFR2 ZIC2 ZNF165 ZNF180 ZNF195 ZNF200 ZNF22 ZNF227 ZNF26 ZNF268 ZNF280C ZNF281 ZNF283 ZNF30 ZNF331 ZNF367 ZNF436 ZNF45 ZNF468 ZNF519 ZNF541 ZNF559 ZNF565 ZNF567 ZNF624 ZNF654 ZNF680 ZNF780A ZNF805 ZNF836 ZNF879 ZNRF2 ZSCAN26 ZSCAN31 ZWILCH ZYG11A ZYG11B ZZZ3
Column: 41598_2024_81063_MOESM11_ESM.xlsx-Sheet1-Turquoise

Genes (43): APOL6 BATF2 BTN3A3 CMPK2 DDX60 EPSTI1 EVA1C GBP4 HLA-F IFI27 IFI44 IFI44L IFI6 IFIT1 IFIT3 IFIT5 IRF7 ISG15 MX1 MX2 NLRC5 OAS1 OAS2 OAS3 OASL PARP12 PARP14 PARP9 PSMB9 RIGI RNF213 RSAD2 RTP4 SAMD9L SCO2 SLC15A3 SP100 SP110 STAT1 TAP1 TRIM22 USP18 XAF1
Column: 41598_2024_81063_MOESM11_ESM.xlsx-Sheet1-Salmon

Genes (131): ADIG APBB1 APOD ARL2 AVPR1B B3GNT3 B3GNT4 BAD BMERB1 C1QTNF12 C3orf18 CACNA1S CCL26 CD1C CD320 CEACAM19 CIMAP1D CLEC10A CMKLR2 CNGA1 COL9A2 CPA4 CRADD CYP2A13 DYSF EDN3 EFHC2 EFNA5 EMD EME2 ENPP7 EPS8L3 FAM171A2 FAM47C FBXL16 FBXO16 FEV FHIP1A FNDC4 FOXP2 GJB1 GREB1 GRIK5 GULP1 H1-1 HBD HFE HOXB13 HOXC5 HOXC8 HTR4 IFNLR1 IGDCC3 IL17C INPP5J IRF2BP1 KCNK5 KIR2DL2 KIR2DL5A KIR2DS2 KLC3 KLK5 KRT25 KRTAP4-5 LCN15 LDOC1 LHPP LMTK1 LOXL4 LRRC61 LRRC75B LY6G6C LYPD5 MADCAM1 MPV17L MUC3B MUC8 MVK NAT16 NECAB2 NNAT NOVA1 NPB NR1H2 NUTM1 OPTC PC PCBP4 PENK PGLYRP4 PHYHD1 PHYHIP PIP5K1C PRAC1 PRAP1 PTCRA PTPRN QRICH2 RAB39A RADIL RARG RAVER1 REC114 REEP2 REEP6 RHOF ROBO2 SALL3 SCMH1 SCNN1G SEMA4A SLC16A7 SLC22A14 SLC29A3 SLC52A3 SNX21 SOX15 SPINK2 TEX13B THAP8 TNFSF9 TPRN TRMT2A UPK3B USH1G USP5 ZNF134 ZNF219 ZNF570 ZNF665 ZNF687
Column: 41598_2024_81063_MOESM11_ESM.xlsx-Sheet1-Mangenta

Genes (432): ABAT ABCA8 ABLIM3 ACOX2 ACP5 ACTL10 ACTR3C ACVRL1 ADAM33 ADAMTSL4 ADAP1 ADCY4 ADIRF ADRA2C ALAD ALDH1A2 ALDH1L1 ANGPTL4 ANKRD13D ANKRD29 ANO10 ANPEP ANXA9 APCDD1 AR ARHGEF10L ARHGEF9 ARRB1 ATG4D ATP6V1C2 B3GALT5 BAIAP2 BBLN BCAS1 BCAS3 BCO2 BEX4 BIN1 BOC BSPRY C10orf143 C8orf88 CA4 CACHD1 CACNA2D2 CAPN10 CAPN12 CAPN15 CAPN5 CASTOR1 CAVIN2 CBLC CC2D1A CCDC69 CCDC88B CCDC9B CCND1 CCNJL CD82 CDC42BPB CDC42EP5 CDHR1 CDK16 CFD CFHR2 CGN CH25H CHMP6 CHST4 CIAO3 CITED4 CLIP2 CNNM3 CNOT12 COBL COL5A3 COQ6 CORO1B CPLANE2 CPPED1 CPTP CRAT CRISP2 CRISP3 CRISPLD1 CRTAP CRYL1 CRYM CSF3 CSRNP1 CTDP1 CTF1 CTTNBP2 CUEDC1 CYP2B6 CYP4X1 DACH1 DEGS2 DEPTOR DISP1 DLK2 DLX3 DNAAF11 DNAJC17 DOK2 DPP4 DTX1 DUOX1 ECHDC2 ECHDC3 EHD2 ELFN1 EMILIN3 EML3 ENG ENTREP1 EPB41L1 EPHB6 EPHX2 EPS8L1 ERN2 ESRRA EYA2 F10 F3 FAM167A FAM20A FAM3D FANK1 FBXO2 FBXW9 FCGBP FGR FOXC1 FRMD4A GADD45G GALNT14 GBGT1 GCAT GCNT2 GCNT3 GGT1 GGTLC1 GGTLC2 GLUL GNAL GOLGA2 GPATCH3 GPR27 GPRIN2 GPSM1 GRAMD2A GSTA1 GYPC HBB HIC2 HINT3 HOXB8 HPGDS HSD17B1 HSD3B7 HSPB2 ID4 IGFBP6 IGSF22 IMMP2L INSYN1 IRAK1BP1 IRAK3 ITPR2 IVD KCND3 KCNK7 KCNQ1 KIF1C KLHDC8B KLHDC9 KLHL17 KLHL3 KRABD1 KREMEN2 KRT32 LAMC3 LARS2 LCN2 LDLRAD3 LGR6 LIPH LLGL2 LPCAT4 LRG1 LRRC4 LRRC56 LRRK2 LTB LYNX1 MACROD1 MACROD2 MAML3 MAP3K10 MAPK10 MCOLN1 ME3 MED16 MFSD2A MFSD6L MNMIP1 MPPED2 MPST MROH6 MRPL4 MRPL52 MTLN MUC20 MUC6 MVB12A MYBBP1A MYL5 MYO6 MYOM2 NAP1L2 NBEAL2 NKG7 NOL3 NOXA1 NRTN NUCB1 NUCB2 NUDT14 NUDT18 NYNRIN OLFM4 OPLAH P2RX4 PAMR1 PAPSS2 PAQR6 PARD3 PCDH1 PDCD7 PDZRN3 PEAR1 PEX16 PGR PHLDB3 PICK1 PIK3R1 PIN1 PKDCC PLA2G4A PLA2R1 PLCH2 PLEKHF1 PLEKHH3 POMT2 POU5F1B PPFIA3 PPP1R15A PPP1R16A PRPH PRR15L PRRG2 PRSS22 PSCA PTPRCAP PUSL1 PYCARD QSOX1 RAB17 RAB37 RAB3IL1 RAI2 RAPGEF3 RASSF7 RBKS RBM20 REM1 RHBDF2 RMND5B RNF125 ROGDI RPS6KA2 RPS6KB2 RRAGD RSPH1 SAMD11 SAMD5 SASH1 SATB1 SBF1 SCNN1B SCRIB SELENBP1 SELENOP SESN2 SFTPD SH2D3A SH3GLB2 SHROOM3 SLC22A17 SLC22A3 SLC25A10 SLC2A6 SLC35C1 SLC38A12 SLC39A11 SLC40A1 SLC46A2 SLC5A1 SLC67A1 SLC6A14 SLC7A2 SLPI SMARCD3 SMIM14 SMIM29 SMPD2 SORBS2 SORCS2 SP6 SPATA18 SPTLC3 SSBP2 SSH3 ST3GAL1 ST6GALNAC1 STN1 STOX2 SUSD2 SVIP SYNGR1 SYTL5 TAB1 TBC1D10C TBC1D17 TBC1D2 TBL3 TBX3 TCN2 TDRD3 TET2 TFAP2E TFCP2L1 TGFBR3 THNSL2 THSD4 THSD7B TICAM1 TJP3 TLCD2 TLE2 TLR3 TMCO4 TMEM115 TMEM120A TMEM125 TMEM129 TMEM132C TMEM150A TMEM184A TMEM229B TMEM273 TMEM53 TMEM61 TMEM8B TMEM91 TOM1 TOP3B TP53INP2 TPSAB1 TPSB2 TRAPPC5 TRIM6 TSC22D4 TSPAN11 TTC12 TTC39A TWF2 TWIST2 TYSND1 TZMP1 ULK3 VAMP2 VASN VILL VPS37A VSIG2 VSIR WDR24 ZBTB3 ZBTB43 ZDHHC8 ZG16B ZMAT5 ZNF136 ZNF256 ZNF264 ZNF284 ZNF320 ZNF329 ZNF334 ZNF350 ZNF394 ZNF415 ZNF419 ZNF426 ZNF430 ZNF431 ZNF439 ZNF485 ZNF493 ZNF502 ZNF506 ZNF524 ZNF526 ZNF547 ZNF551 ZNF607 ZNF608 ZNF625 ZNF662 ZNF667 ZNF677 ZNF682 ZNF703 ZNF786 ZNF793 ZNF844 ZNF883 ZSCAN18 ZSCAN2 ZYX
Column: 41598_2024_81063_MOESM11_ESM.xlsx-Sheet1-Brown

Genes (25): AKR1B1 AURKA BID CA12 CA9 CCNA2 CCND1 CDK2 CHEK1 COL18A1 DHFR FAS FEN1 MAP2K1 MMP12 MMP3 NFKB1 PARP1 PGR PIK3CA PIK3R1 PTK2 STAT1 TAP1 TYMS
Column: 41598_2024_81063_MOESM13_ESM.xlsx-0_7HUBBA-node_name

Paper: PMC11605095 (part 2 of 2)
